Paper: PMC13772681
Gene lists read by software from the paper's tables and supplementary files (Rummagene). Names were converted to human gene symbols, whatever the organism studied; row order is not kept.

Column: parasite-33-63-s1.pdf-0-Fragment_No
Genes (10): F12 F9 ATP5PF F5 F8 F10 F2 F7 F11 F3
